Paper: PMC5691155
Source: Rummagene, which extracts columns of genes from supplementary tables. Genes are given as human symbols even where the study used another organism, and not in the table's order.

Column: 41467_2017_1490_MOESM12_ESM.xlsx-Foglio1-Unnamed_1
Caption: in gene deserts; the total number of protein coding genes at these loci is 21**9**  Supplementary Data 9
Genes (69): PRKD1 TWIST1 RUNX2 PRRX1 ALX4 ESPN DKK2 ZHX3 SSPN PRDM8 CRTC3 SNX24 MAPT DMRTA2 MYOCD MSI2 WNT3 AR PLEKHM1 IQGAP1 RHOBTB1 PAX1 BBX WARS2 EBF1 APCDD1 PRDM6 TRPS1 TFAP2C TCHH FOXD2 RUNX3 FAM53B PAX3 EEF1AKMT2 PTHLH CITED4 PPIC TET2 PDGFA SOX13 RSPO2 IRF4 CDCA7 CENPW AADAC CCDC34 LRMDA BCL2 LGR4 TIMCC ZBTB38 DFFA HOXD3 RUNX1 TOP1 RPTN AUTS2 FAR2 ZNF462 COPB2 FAM9B SETBP1 RNF145 FGF5 TWIST2 LCLAT1 WNT10A SYF2

Column: 41467_2017_1490_MOESM12_ESM.xlsx-Foglio1-Unnamed_2
Caption: in gene deserts; the total number of protein coding genes at these loci is 21**9**  Supplementary Data 9
Genes (70): LGR4 IRF4 RUNX2 FAM9B EBF1 IQGAP1 RUNX3 TWIST2 RSPO2 TET2 SSPN SETBP1 TRPS1 PRDM8 BBX RHOBTB1 PLEKHM1 RUNX1 ZHX3 PRRX1 MYOCD WNT3 SOX13 UBLCP1 TCHH FOXD2 CITED4 DMRTA2 CDCA7 AR LCLAT1 LRMDA TOP1 APCDD1 MAPT AADAC PTHLH RPTN SYF2 TWIST1 DFFA TFAP2C PAX1 AUTS2 MSI2 CCDC34 BCL2 WNT10A EEF1AKMT2 PRKD1 PRDM6 PAX3 WARS2 COPB2 HOXD3 CRTC3 DKK2 SNX24 ALX4 FAR2 FGF5 ZNF462 PDGFA ALPL CENPW PPIC ESPN FAM53B TIMCC SRD5A2

Column: 41467_2017_1490_MOESM10_ESM.xlsx-Foglio1-Unnamed_1
Caption: LD proxies were annotated with Haploreg v4.120. This set contains only one coding SNP: rs1**7**  Supplementary Data 7
Genes (167): WNT9B YIPF4 EBF1 CRHR1 C2orf42 CD82 ARL17A PAX3 RHOBTB1 PLCD4 HDAC9 TRPS1 IRF4 AGBL4 ETAA1 ALDH1L1 NLRC4 ALX4 CITED4 AADACL2 FGF5 PLCG1 TBCK TMEM74 EXOC2 AUTS2 HOXD9 RPTN CRTC3 ENY2 TTLL4 BCL2 PEX14 HOXD3 PLCD3 DUSP22 SUCNR1 RUNX3 DFFA HOXD10 SNX2 CDK5R2 EMC2 TWIST1 DPY30 MYOCD TSPEAR EDA2R SP3 TBX15 ZNF462 PRDM8 DMRTA2 BIRC6 SYF2 FAM53B MKLN1 ELAVL4 DKK2 TET2 FAM9A HOXD1 ARHGAP27 BBX CLIC5 KANSL1 MAPT S100A11 RNF25 AKAP1 HAO2 CCDC34 HOXD4 WNT3 CFAP299 MSI2 TIA1 ZHX3 WDR3 ZNF142 FOXD2 ACBD4 PTHLH RNF145 MRTFB ESPN TRMT11 AR LPIN3 PRKD1 BHLHE41 KLF15 VIL1 FMNL1 TIMCC SOX13 ZRANB1 PPIC CIROZ MRPS22 EMILIN3 TARDBP KLHL42 HEXIM2 RSPO2 PRRX1 RUNX2 WARS2 TWIST2 COPB2 SPAG17 PDGFA CDKN2C HEXIM1 HINT3 PAX1 CNOT9 APCDD1 HOXD11 USP37 CENPW AADAC PRDM6 STH SLC14A2 LTBP1 ZBTB38 CDCA7 MASP2 LRMDA PCYOX1 XDH LCLAT1 C1QL1 HOXD8 SPAST NSF TFAP2C SUPT3H FAM9B ABRAXAS2 HUS1B EEF1AKMT2 TTC27 FAR2 WNT10A GORAB VAPA TOP1 SSPN RUNX1 PLEKHM1 OPHN1 TCHH NMT1 HOXD12 STK36 LGR4 SPPL2C EIF3E SNX24 BCS1L FAF1 SLC30A6 IQGAP1 DCAKD SETBP1

Column: 41467_2017_1490_MOESM10_ESM.xlsx-Foglio1-Unnamed_2
Caption: LD proxies were annotated with Haploreg v4.120. This set contains only one coding SNP: rs1**7**  Supplementary Data 7
Genes (167): TSPEAR USP37 HOXD4 ZNF142 PRDM8 BCS1L STH DPY30 SNX2 EDA2R MASP2 TCHH TOP1 RUNX3 PRKD1 HOXD11 HDAC9 AADAC SYF2 CIROZ TWIST2 PEX14 TFAP2C MRPS22 ABRAXAS2 IRF4 TTC27 EMILIN3 TET2 SLC14A2 COPB2 SUCNR1 TRMT11 CNOT9 FAR2 C2orf42 SOX13 FMNL1 HOXD1 WNT3 KANSL1 SPAST VAPA HOXD8 S100A11 RSPO2 EEF1AKMT2 STK36 GORAB AR RUNX1 LPIN3 ZRANB1 CITED4 DFFA TARDBP EMC2 ELAVL4 ETAA1 OPHN1 WNT9B SPPL2C FAM53B FGF5 EXOC2 LTBP1 HEXIM2 EIF3E YIPF4 FAM9A RNF145 CLIC5 PRDM6 PAX1 RPTN LGR4 DKK2 DUSP22 ALDH1L1 BHLHE41 CENPW ARHGAP27 PPIC ZNF462 HOXD10 BBX PCYOX1 ALX4 SPAG17 ZHX3 TWIST1 LCLAT1 MYOCD PLCD4 ACBD4 AGBL4 APCDD1 RHOBTB1 HEXIM1 CDCA7 TIA1 SLC30A6 DMRTA2 BCL2 XDH ENY2 PTHLH IQGAP1 PDGFA TIMCC MAPT PRRX1 VIL1 C1QL1 CFAP299 CRTC3 UBLCP1 DCAKD PAX3 KLF15 HINT3 TBX15 SP3 HOXD12 AUTS2 NSF RUNX2 LRMDA SUPT3H PLCG1 HOXD3 HAO2 FAM9B HUS1B PLEKHM1 SNX24 KLHL42 TRPS1 MSI2 TTLL4 NMT1 CRHR1 MKLN1 EBF1 WDR3 RNF25 CCDC34 PLCD3 CD82 MRTFB SSPN HOXD9 FOXD2 SETBP1 BIRC6 WNT10A CDK5R2 SRD5A2 WARS2 CDKN2C TBCK NLRC4 FAF1 AADACL2 TMEM74 AKAP1 ARL17A

Column: 41467_2017_1490_MOESM24_ESM.xlsx-Foglio1-Unnamed_1; 41467_2017_1490_MOESM24_ESM.xlsx-Foglio1-Unnamed_2
Caption: at baseline and after stimulation with DHT (the active form of testosterone)29 (Supplementary Data **21**)  Supplementary Data 21
Genes (23): FGF5 WARS2 BCL2 AUTS2 CCDC34 APCDD1 TWIST1 HOXD3 AR PPIC DFFA TWIST2 RUNX1 PLEKHM1 CDCA7 MAPT SNX24 RUNX2 PRDM8 SYF2 SSPN PLCD3 PRKD1

Column: 41467_2017_1490_MOESM13_ESM.xlsx-Foglio1-Supplementary_Data_10_List_of_druggable_genes_amongst_the_prioritized_genes
Caption: significant of which are mesenchymal stem cell-derived chondrocyte cultured cells (p = 3 × **10**)  Supplementary Data 10
Genes (11): ALPL AR BCL2 SRD5A2 TOP1 RUNX1 WARS2 PRKD1 PDGFA MAPT PPIC

Column: 41467_2017_1490_MOESM17_ESM.xlsx-Foglio1-Supplementary_Data_14_Community_analisys_based_on_the_adiancency_matrix_constructed_on_the_comembership_to_enriched_gene-sets
Caption: GO terms. In this case, only two groups of genes were detected (Supplementary Data **14**)  Supplementary Data 14
Genes (63): BBX ALX4 BCL2 PRDM6 AUTS2 HOXD3 ESPN RSPO2 CRTC3 TFAP2C TRPS1 APCDD1 IRF4 MAPT LCLAT1 WARS2 MYOCD RHOBTB1 PRRX1 DKK2 FGF5 TWIST1 CENPW CDCA7 TOP1 FAR2 PAX3 IQGAP1 ALPL EEF1AKMT2 ZNF462 EBF1 SOX13 CITED4 AR TCHH PLEKHM1 SRD5A2 FAM9B PAX1 MSI2 PDGFA RUNX3 TET2 UBLCP1 RUNX2 RUNX1 PPIC AADAC LGR4 PTHLH TWIST2 ZHX3 PRDM8 PRKD1 WNT3 DFFA DMRTA2 COPB2 SYF2 SETBP1 FOXD2 WNT10A
